Paper: PMC7549955
Gene lists read by software from the paper's tables and supplementary files (Rummagene). Names were converted to human gene symbols, whatever the organism studied; row order is not kept.

Column: KVIR_11_1809323.nxml--Protein
Caption: in proteomics according to the scanning results, and the MRM results are shown in **Table 6**  Comparison of differential proteins from MRM and DIAIg mu chain C regionALDOBParvalbumin, thymicLPPRBM14PRSSL1Nucleoporin 214SERPING1F1NA58RAP1ABPIHPX
Genes (7): ALDOB BPI HPX LPP RAP1A RBM14 SERPING1
